Source: Rummagene, which extracts columns of genes from supplementary tables. Genes are given as human symbols even where the study used another organism, and not in the table's order.

Genes (6): ADAM15 EIF2AK2 NLRP3 RETREG1 STK24 TRIM52
Column: pathogens-14-00184.nxml-Table_2-Host_Factor

Paper: PMC11858440
